Source: Rummagene, which extracts columns of genes from supplementary tables. Genes are given as human symbols even where the study used another organism, and not in the table's order.

Genes (127): ACAP2, ACOX3, AFMID, AMIGO1, ANK3, ANKRD27, ANKRD40, ANKRD50, APMAP, APOB, ARHGEF33, ASB17, ASH2L, ATG2A, BCL9L, BTN2A1, C2, C6orf136, CA10, CACNA1E, CCDC77, CD163, CDCP2, CDX2, CEMIP, CEP295, CFAP100, CHD8, CYFIP2, DENND4A, DLX6, DYNC1H1, EEF1D, EMILIN3, EPB41L1, EPHB3, ERCC6L, FGFR4, FHIP2A, FOXP1, FXYD5, GAB2, GDAP2, GNE, GRIK2, HLA-DPB1, HPS5, ING3, IRF2, ITGA10, KDM2A, KDM4A, KDM5B, KIDINS220, KLHL26, KPTN, KRT37, KRTAP2-3, LCE1A, LIPH, LRFN1, LRP2, LRRC27, LSG1, MAP3K13, MAP3K6, MAP6, MATN1, MRPS2, MUC2, MYH7B, MYO1E, MYOCD, NHLRC4, NKX2-8, NR2F1, NUP214, OBSCN, OLFM4, OR8K3, PAPLN, PCNX3, PDXDC1, PKP3, PLEC, PLEKHA6, PPP4R3B, PRKD2, PRR14, PSCA, PTPRN2, PTPRZ1, PWP1, RAC3, RAPGEF3, RBBP6, RBP1, RC3H1, RNF43, SEMA4B, SETD1A, SLC16A1, SMCHD1, SORD, SOX7, SPG7, SSBP2, TALDO1, TAS1R2, TBL3, TBXAS1, TIFA, TLCD2, TYK2, UBR4, USP15, VCAN, VWA8, WDR1, WDR59, WNT2B, WWC1, XRN1, ZBTB2, ZNF410, ZNF578, ZZEF1
Column: 13229_2017_130_MOESM1_ESM.xlsx-ST1-Unnamed_7; 13229_2017_130_MOESM1_ESM.xlsx-ST6-Additional_file_1_Table_S6_Gene_lists_disrupted_by_different_types_of_DNVs_in_the_High-5HT_and_the_Normal-5HT_groups
Caption: and sequencing were conducted at the Center for Inherited Disease Research (CIDR) and HudsonAlpha (**1**)  List of DNVs identified in our data. Table S2. Mean and standard deviation used for normalization of WB5HT. Table S3. Serotonin pathway genes. Table S4. Summary of subject demographics and phenotype data. Table S5. GSEA of LoF DNVs in ASC, SSC and ACE. Table S6. Gene lists disrupted by different types of DNVs in the High-5HT and the Normal-5HT groups. Table S7. GSEA of all RAVs and Normal-5HT RAVs. (XLSX 47 kb)

Genes (42): ADORA3, BDNF, DDC, FEV, HTR1A, HTR1B, HTR1D, HTR1E, HTR1F, HTR2A, HTR2B, HTR2C, HTR3A, HTR3B, HTR3C, HTR3D, HTR3E, HTR4, HTR5A, HTR6, HTR7, ITGA2, ITGB3, LMX1B, MAOA, MAOB, MAPK14, NOS1, PCDH15, PDE5A, PICK1, PPP2CA, PRKCA, PRKG1, RELN, SLC18A2, SLC6A4, STX1A, TDO2, TGFB1I1, TPH1, TPH2
Column: 13229_2017_130_MOESM1_ESM.xlsx-ST3-Additional_file_1_Table_S3_Serotonin_pathway_genes

Paper: PMC5361831
